Source: Rummagene, which extracts columns of genes from supplementary tables. Genes are given as human symbols even where the study used another organism, and not in the table's order.

Genes (18): CCR7, CD14, CD19, CD27, CD28, CD38, CD4, EOMES, FAS, HNF1A, ICOS, IL7R, NCAM1, PTPRC, SELL, TBX21, TIGIT, TOX
Column: jciinsight-7-161698-s173.xlsx-CYTOF_Antibodies-Supplemental_data_file_S1_List_of_antibodies_used_in_the_CYTOF_experiments
Caption: Supplemental table 1

Paper: PMC9675454
